Paper: PMC9950271
Gene lists read by software from the paper's tables and supplementary files (Rummagene). Names were converted to human gene symbols, whatever the organism studied; row order is not kept.

Column: fimmu-14-1133308.nxml--Target_cell
Caption: potential targets of MDSCs have been designed to interfere with immature myeloid cells ( **Table 3**)  A summary of molecular targets in the tumor immune microenvironment of HCCMDSCCCL9/CCR1ENTPD2/CD39L1CCRKIL-6PD-L1C5ARTregCTLA-4TIM3LAG3GITRICOSCCR4TGF-βTAMIL-1βCCR2CSF-1
Genes (12): C5AR1, CCR2, CCR4, CD274, CDK20, CSF1, CTLA4, HAVCR2, ICOS, IL6, LAG3, TNFRSF18
